Paper: PMC6361110
Source: Rummagene, which extracts columns of genes from supplementary tables. Genes are given as human symbols even where the study used another organism, and not in the table's order.

Column: v1.xml-Table_1A-GeneSymbol
Genes (26): BAG2, BCL2, BEX3, BIRC7, BNIP3, CARD6, CASP7, CASP8, COL4A3, FAS, FEM1B, GPR65, HTATIP2, JMJD6, MAPT, MCL1, NRG2, PAWR, PLAGL1, PPP2R1B, SERPINB2, SIAH1, SNCA, STAT1, STK17A, TNFAIP3
